Source: Rummagene, which extracts columns of genes from supplementary tables. Genes are given as human symbols even where the study used another organism, and not in the table's order.

Genes (25): NBL1, CYSTM1, SLA, UNG, CWC15, CCDC50, CD2, GRAP2, FN1, JCHAIN, CD8A, SATB1, DOCK11, COPE, IGH, PTP4A3, MALT1, COX6A1, ZC3H7B, BAK1, LEP, NFE2L2, ALKBH8, DDT, ACOX1
Column: pone.0134866.s002.xls-Thymus-Unnamed_3
Caption: in the thymus. A total of 40 genes were differentially expressed in the thymus (**S2 File**)  Full list of genes differentially regulated between control and CAV-infected birds at 14 dpi in thymus, bone marrow and spleen.(XLS)  Click here for additional data file

Genes (10): UNG, LEP, PLEK2, SIX2, NOP16, MMP9, MALT1, ALKBH8, COPE, KRT15
Column: pone.0134866.s002.xls-Bone_Marrow-Unnamed_3

Genes (11): NXT2, FDPS, ACBD5, AKAP13, HOXB3, UNC119B, KLHL12, MALT1, CDCA3, SRSF2, RNF7
Column: pone.0134866.s002.xls-Spleen-Unnamed_3

Genes (11): COPE, BAK1, NFE2L2, DDT, ACOX1, GRAP2, UNG, FN1, MALT1, COX6A1, CD8A
Column: pone.0134866.s001.xls-Ingenuity_Canonical_Pathways-Unnamed_3
Caption: pathways networks, compared against the whole Ingenuity pathway knowledge base as a reference set (**S1 File**)  Ingenuity pathway analysis.File contains information about: Ingenuity canonical pathways, biological functions and networks; p-Value, score and number of genes (molecules) implicated in each category.(XLS)  Click here for additional data file

Paper: PMC4526643
